Paper: PMC4169578
Source: Rummagene, which extracts columns of genes from supplementary tables. Genes are given as human symbols even where the study used another organism, and not in the table's order.

Column: pone.0107908.s005.xlsx-C-Table_S2C_Human_proteins_found_to_be_enriched_in_follicular_casts_extracted_from_nasal_and_acne-affected_skin_of_patients
Caption: samples of the nose (nose-A1) and 10 samples of acne-affected skin areas (acne-A1), respectively (**Tables S2A and S2B**)  All human proteins identified by MS in follicular casts extracted from healthy nasal and acne-affected skin. (XLSX)  Click here for additional data file
Genes (60): AGA H2BC3 PGK1 ORM1 ELANE LYZ CORO1A PRDX2 CKMT1A CREG1 EEF2 GSTP1 FLNB VDAC1 APOD P4HB FLNA TXN ACTN1 ACTN4 H2BC1 KRT19 GCA HSP90AB1 PFN1 CTSA CPA4 YWHAG VIM KRT7 CAPG LCP1 YWHAB SYPL1 SERPINA1 GSN HBB ANXA4 PLEC CTSB SERPINB1 CTSG LTF LDHA YWHAQ TPM4 ATP5F1A PRTN3 CAMP TKT MDH2 SLC25A5 PRDX1 AZU1 HEXB ACP3 SBSN H1-2 ANXA3 ARG1

Column: pone.0107908.s005.xlsx-F-Table_S2F_Human_proteins_found_to_be_enriched_in_follicular_casts_extracted_from_acne-affected_skin_of_patients_and_nasal_skin_of_healty_individuals
Genes (49): PHB2 PRDX2 C3 GSDMA H2AC7 FGB CTSA MYL6 HBA2 SERPINA1 LCP1 MYL12A CTSG SERPINB1 HBB HSPE1 VIM IGLL5 TGM1 SGSH AGA PFN1 PGK1 KRT85 LTF PDIA6 MPO KRT4 KRT34 ANXA3 YWHAG KRT31 APOA1 KRT86 TKT NCCRP1 LYZ DSG1 CTSB DLST ANXA4 FGG PHB1 CLIC1 CORO1A ANXA5 MSN PRDX1 FGA
